Source: Rummagene, which extracts columns of genes from supplementary tables. Genes are given as human symbols even where the study used another organism, and not in the table's order.

Genes (38): RPL14, PLEKHG7, SAMD12, NPL, EEF1D, HACL1, LSM10, WDFY1, PIK3R2, IRF6, PCLAF, CTSD, SRGAP2B, COQ8B, TMSB4Y, PDE4B, CRACR2B, SMARCA2, VMAC, PROM2, COL7A1, MAPK7, FGFR3, RRM2, MRPS18A, PSTPIP2, E2F4, POLA2, AP5S1, POU2AF1, JAK3, CTBS, STYXL1, MIDN, PPCS, ATP1B2, ZNF827, WNT10B
Column: JO2019-1654724.nxml--up_gene
Caption: RNA sequencing including 28 inter- and 32 intrachromosomal fusions from ten FFPE NPC tissues (**Table 1**)  60 transcripts of fusion genes discovered by NGS including 28 inter- and 32 intrachromosomal fusions from ten FFPE NPC tissuesCALRRFWD2C5orf25IGKCIGKJ5SNORD3ARPS3SNORD15AATP10DHSD17B12RPL14RN7SKNINJ1CSNK2A2ALMS1PPP6R3PARP11SNHG12GLSPHC3ZNF318NUMBLMAVSPLEKHG7UCN2GNG5IFITM10NAPRT1INSL3CSNK1G1STK40RNF112TPTE2DHX9IFI30CDC42EP2CCDC30KCNIP3EPG5C2orf48TMEM120AUSP9YCAPSAP1S3ARF3FRYCOLQC1orf74KALPSMU1TACC3PSPHSRGAP2C

Genes (46): CSNK2A2, PSPH, MAVS, FRY, AP1S3, IFI30, IFITM10, INSL3, RRM2, ARF3, COLQ, UCN2, SMU1, CALR, DHX9, GLS, SIMC1, CAPS, KCNIP3, C1orf74, PARP11, COP1, HSD17B12, PHC3, PPP6R3, TMEM120A, RPS3, RPL14, PLEKHG7, CCDC30, CDC42EP2, CSNK1G1, TPTE2, ZNF318, ALMS1, USP9Y, NINJ1, NUMBL, EPG5, RNF112, SRGAP2C, NAPRT, TACC3, ATP10D, GNG5, STK40
Column: JO2019-1654724.nxml--down_gene

Paper: PMC6463592
